Paper: PMC6328788
Gene lists read by software from the paper's tables and supplementary files (Rummagene). Names were converted to human gene symbols, whatever the organism studied; row order is not kept.

Column: Table_5.XLSX-Gene_biomarkers-gene
Caption: tests were performed for all mutations and in parallel—for only truncating mutations (Supplementary Tables **5**)  AUC values for comparisons of every separately taken tumor type (localization) versus all other tumor types, calculated for all mutations. The sheet “Pathway biomarkers” contains AUC values and AUC 95% confidence intervals for pathways having AUC > 0.75 in at least one of the comparisons. The sheet “Gene biomarkers” includes AUC values and AUC 95% confidence intervals for genes having AUC > 0.75 in at least one of the comparisons  Click here for additional data file
Genes (6): APC, BRAF, PTEN, TTN, MUC16, DNAH5
